Paper: PMC2716676
Source: Rummagene, which extracts columns of genes from supplementary tables. Genes are given as human symbols even where the study used another organism, and not in the table's order.

Column: bmi-2009-097.nxml--Parameters
Caption: the urinary levels of AGT, 8-epi-PGF2α , 8-OHdG, MCP-1, and IL-6 were significantly reduced (**Table 1**)  Urinary parameters evaluated before and 16 weeks after the administration of ARBsAGTalbumin8-epi-PGF2α8-oHdGMCP-1IL-6IL-10
Genes (5): CCL2, ALB, IL10, AGT, IL6
